Paper: PMC9284800
Source: Rummagene, which extracts columns of genes from supplementary tables. Genes are given as human symbols even where the study used another organism, and not in the table's order.

Column: 13046_2022_2431_MOESM2_ESM.xlsx-Supplementary_Table_S4-Table_S4_Mass_spectrometry_result_of_proteins_related_to_PDIA3P1
Caption: To identify potential lncRNAs involved in GBM resistance to TMZ chemotherapy, information for **1**  Additional file 2: Table S1. The information of DEGs between TMZ resistant cell lines and TMZ sensitive cell lines. Table S2. The Results of GSVA. Table S3. The Results of ssGSEA for Tumor Immune Infiltration Analysis. Table S4. Mass spectrometry result of proteins related to PDIA3P1
Genes (104): ECH1, NIBAN2, PDIA3, CLIC1, DOCK7, XRCC5, NCBP1, MYO18A, P4HB, PFKL, OXCT1, DSC3, LLGL1, IPO9, SRBD1, GART, PNP, TALDO1, TMED10, FUT8, NXF1, RAB14, SNRPB2, NSUN5, CAPG, RPN2, GGH, TIMM50, SERPINB1, ALDH3A1, CC2D1A, TUFM, YTHDF3, ACTB, IMPA2, PAWR, EHD4, NUSAP1, ACTA1, GLG1, MCM5, RTCA, PDIA4, QKI, HNRNPF, NDUFS8, MSH2, HMGB1, MAP2, FKBP3, S100A14, SART3, PRRC2C, FMR1, KRT76, ALDH9A1, ANLN, RAF1, G3BP2, S100P, SYNGR3, YWHAQ, YARS1, PPP1CB, PRSS3, GAPVD1, KRT38, ACTG1, HTATIP2, H1-3, NAA15, FLII, TMEM109, SEL1L, AP1G1, KHDRBS3, TUBAL3, TFRC, DUS3L, SOD1, EIF1AX, PM20D1, MCTS1, PLOD1, PARP9, LARP4, LGALS3, ALDH3A2, RER1, MCMBP, SPTBN1, PARP12, GNAO1, GOT1, QSOX1, ABCE1, EIF4E, MT-ATP6, USP14, DDB1, CAPN2, NUFIP2, SIPA1L3, ASCC3
